Paper: PMC5070097
Gene lists read by software from the paper's tables and supplementary files (Rummagene). Names were converted to human gene symbols, whatever the organism studied; row order is not kept.

Column: 12920_2016_226_MOESM4_ESM.xlsx-WES-Unnamed_2
Genes (50): ABCC3, AGMO, AK8, AP1G2, BLTP2, BRD4, C22orf23, C4orf17, CCDC181, CELF6, CHST3, CPA4, DDB1, EHMT1, ENAM, F13A1, F8, FAAP100, FASTKD1, FLG, HELZ2, IGFN1, KREMEN1, MAST2, MGRN1, MPP4, NFATC1, NPFFR2, NUP214, OR6C3, PCNX1, PDZD2, PHLPP1, PLXNB3, POLR2C, POM121L2, PPP1R11, SMG8, SPATS1, SQSTM1, ST6GALNAC3, TF, TSHB, TTLL12, TTYH3, TUB, USP44, UTS2R, ZCWPW1, ZNF200
